Source: Rummagene, which extracts columns of genes from supplementary tables. Genes are given as human symbols even where the study used another organism, and not in the table's order.

Genes (8): SH2D1A RAB27A STX11 PRF1 XIAP STXBP2 ITK UNC13D
Column: v1.xml-Table_I-HLH_genetic_testing

Paper: PMC3776423
